Paper: PMC7140003
Gene lists read by software from the paper's tables and supplementary files (Rummagene). Names were converted to human gene symbols, whatever the organism studied; row order is not kept.

Column: cancers-12-00763.nxml--Antibody
Caption: Detailed information on the antibodies used for immunohistochemical analysis are shown in **Table 5**  Antibodies used for immunohistochemistryCD44CK20CK5CK14GATA3FOXA1PD-L1FGFR3
Genes (7): FOXA1, CD44, CD274, KRT14, GATA3, KRT5, FGFR3
